Gene lists read by software from the paper's tables and supplementary files (Rummagene). Names were converted to human gene symbols, whatever the organism studied; row order is not kept.

Genes (16): AMIGO2 BAIAP2L1 CHD3 CSNK1E DGKD EHD4 ERRFI1 HUNK LAMC2 MGRN1 PPARG PPP3R1 RXRB SFT2D3 TNIP1 ZNF175
Column: 13148_2020_873_MOESM1_ESM.xlsx-Additional_Table_8-Unnamed_3
Caption: Human Methylation450 Beadchip (Illumina Inc., San Diego, CA) on placentas obtained at delivery from 30**1**  Additional file 1: Additional Table 1. Comparison of demographic characteristics of women with placental samples and women in the overall NICHD Fetal Growth Studies. Additional Table 2. Association between placental DNA methylation of 15 birthweight-associated CpG sites and gestational age at delivery. Additional Table 3. Regulatory region enrichment of the birthweight-associated CpG sites. A. regulatory features from placenta-specific 15-chromatin state annotation (ChromHMM v1.9). B. CpG island locations. C. Transcription factors. Additional Table 4. Enrichment for tissue-specific DNase 1 hypersensitivity sites (DHSs) of the top 100 CpGs associated with birthweight based on experimentally derived Functional element Overlap analysis of Regions from EWAS (eFORGE). Additional Table 5. Single nucleotide polymorphisms significantly associated with DNA methylation at three CpG sites (meQTLs) in the mQTL database (http://www.mqtldb.org/). Additional Table 6. Previously known associations between the birthweight-associated CpG sites and phenotypes. Additional Table 7. Published CpG sites associated with maternal cardiometabolic traits and adult cardiometabolic traits. Additional Table 8. CpG sites associated with maternal cardiometabolic traits and adult cardiometabolic traits in published studies as well as with birthweight in the present study (FDR <0.05)

Genes (10): BAIAP2L1 CSNK1E DGKD EHD4 ERRFI1 HUNK LAMC2 PPARG RXRB ZNF175
Column: 13148_2020_873_MOESM1_ESM.xlsx-Additional_Table_8-Unnamed_28

Genes (12): ASAP2 C8orf58 CNIH2 LBX2 MLLT1 MPG PDE9A PPP3R1 SLC20A2 TMEM107 TYW5 UBXN11
Column: 13148_2020_Article_873.nxml--Gene
Caption: 96-well plate on which samples were assigned, top 3 methylation principal components (PCs), top **1**  Placental DNA methylation CpG sites associated with birthweightIntergenicUBXN11ASAP2TMEM107SLC20A2PPP3R1CNIH2MPGMLLT1C2orf60C8orf58LBX2PDE9A

Paper: PMC7268466
